Paper: PMC11238398
Gene lists read by software from the paper's tables and supplementary files (Rummagene). Names were converted to human gene symbols, whatever the organism studied; row order is not kept.

Column: 12906_2024_Article_4571.nxml-Table_3-Gene_Symbol
Genes (30): MCM10, MAOB, BTG2, FABP1, THRSP, PLA2G12A, HYOU1, GCLC, WIPI1, SLC2A3, ABCC2, CRYL1, TXNRD1, HAO2, DNAJB11, DDX39A, CDKN1A, CA3, MBL2, HPN, SKIL, SLC51A, IGFALS, SERPINA3, DNAJC3, GADD45A, LGR5, NUS1, BHMT, YRDC

Column: 12906_2024_Article_4571.nxml-Table_4-Gene_Symbol
Genes (15): CYP1A2, SLC17A3, SREBF1, SLC2A3, RB1, FMO1, FASN, KRT8, IPO4, BTG2, AVPR1A, TXNRD1, SKIL, DNAJB11, BHMT
